Paper: PMC4048012
Gene lists read by software from the paper's tables and supplementary files (Rummagene). Names were converted to human gene symbols, whatever the organism studied; row order is not kept.

Column: v1.xml-TABLE_I-Gene
Genes (10): AHI1 ARL13B CC2D2A DYNC2H1 EVC IFT80 INPP5E INVS NPHP1 RPGRIP1L
